Source: Rummagene, which extracts columns of genes from supplementary tables. Genes are given as human symbols even where the study used another organism, and not in the table's order.

Genes (80): TNFSF10, CCL13, CCL23, ANGPT1, ADGRG1, CD40LG, MMP12, CXCL1, CXCL13, FGF2, VEGFC, IL7, CA9, IL10, CXCL11, TEK, CD83, PDCD1LG2, IL18, CCL4, TNFRSF9, CXCL10, TNFRSF4, PGF, CX3CL1, CXCL5, CD70, TNFSF12, PDCD1, IL15, GZMA, CCL3, CCL17, CD8A, CD274, VEGFA, KIR3DL1, MMP7, CCL20, CXCL12, IL4, KLRD1, TNFRSF12A, IL6, CD27, GZMB, LAG3, ANGPT2, IL13, CCL7, CCL19, TNFRSF21, IL5, HMOX1, GZMH, IL2, CD4, DCN, ARG1, HGF, CD28, ICOSLG, TNF, CCL8, CD5, ADA, TNFSF14, CD40, PTN, CD244, CSF1, NCR1, CRTAM, LAMP3, EGF, CCL2, NOS3, FASLG, CXCL9, IFNB1
Column: 12014_2022_Article_9380.nxml--Unnamed_0
Caption: where the same bridging samples (up to 8) had been analyzed. In four studies (BX018**2**)  List of proteins included in the studyADAADGRG1ANGPT1ANGPT2ARG1cCAIXCASP-8CCL17CCL19CCL20CCL23CCL3CCL4CD244CD27CD28CD4CD40CD40-LCD5CD70CD83CD8ACRTAMCSF-1CX3CL1CXCL1CXCL10CXCL11CXCL12CXCL13CXCL5CXCL9DCNEGFFASLGFGF2cGal-1Gal-9GZMAGZMBGZMHHGFHO-1ICOSLGIL-1 alphac, dIL-10IL-12IL-12RB1IL-13C,DIL-18IL-2c, eIL-33c, dIL-4IL-5dIL-6IL-7IL-8KLRD1LAMP3LAP TGF-beta-1MCP-1MCP-2MCP-3MCP-4MIC-A/BMMP-12MMP-7NCR1NOS3PDCD1PDGF subunit BPD-L1PD-L2PGFPTNTIE2TNFRSF12ATNFRSF21TNFRSF4TNFRSF9TNFSF14TRAILTWEAKVEGFAVEGFR-2IL-15f,gKIR3DL1f,gLAG3f,gMUC-16f,gIFN-gammaf,hTNFf,hIFN-betaiIL-21iIL-35iVEGFCi

Paper: PMC9664820
